Paper: PMC6738104
Gene lists read by software from the paper's tables and supplementary files (Rummagene). Names were converted to human gene symbols, whatever the organism studied; row order is not kept.

Column: 41416_2019_548_MOESM1_ESM.docx-0-Genes; 41416_2019_548_MOESM1_ESM.docx-1-Genes
Caption: As described previously,**1**  Supplementary Figure and Tables
Genes (8): SMAD4, FBXW7, KRAS, TP53, NRAS, BRAF, PIK3CA, APC
